Paper: PMC5973275
Source: Rummagene, which extracts columns of genes from supplementary tables. Genes are given as human symbols even where the study used another organism, and not in the table's order.

Column: zgfazz-20-11-727.nxml--Genes
Caption: 在这10个基因中，SPRR1A、SPRR1B、SPRR2D、SPRR2E和SPRR3为同一家族成员，其FPKM值在正常肺组织与肿瘤组织中分别为0.430, 2和444.72，二者相差1, 033倍。其中又以SPRR3在肺肿瘤组织与正常组织之间的差异最大，为1, 546倍（**表 2**  SPRRs家族基因在正常肺组织与肺癌肿瘤组织中的表达Expression of SPRRs family in the normal tissues and lung cancer tissuesSPRR3SPRR1ASPRR2ESPRR1BSPRR2D
Genes (5): SPRR1A, SPRR1B, SPRR2D, SPRR2E, SPRR3
